Paper: PMC12275271
Gene lists read by software from the paper's tables and supplementary files (Rummagene). Names were converted to human gene symbols, whatever the organism studied; row order is not kept.

Column: 12943_2025_Article_2405.nxml-Table_2-Target
Genes (15): ABHD17A ACLY CCND1 CTNNB1 EP300 GGT1 IGF1R KAT2A MAPK1 MVD PC PI4KB PIK3C3 PTK2 USP9X

Column: 12943_2025_2405_MOESM1_ESM.xlsx-Venn_analysis_of_HB_and_common-elements
Genes (2255): A1CF AAMP AARS1 AARS2 AATF ABCB7 ABCE1 ABCF1 ABHD17A ABT1 ACACA ACIN1 ACLY ACO2 ACTG1 ACTL6A ACTR10 ACTR1A ACTR2 ACTR3 ACTR6 ACTR8 ADAT2 ADAT3 AFG2A AFG2B AFG3L2 AGAP5 AGAP6 AGPAT1 AHCTF1 AHCY AHCYL1 AIRIM AK2 AK6 AKIRIN2 AKR1B15 ALDOA ALG1 ALG11 ALG13 ALG14 ALG2 ALYREF AMBRA1 ANAPC1 ANAPC10 ANAPC11 ANAPC13 ANAPC15 ANAPC2 ANAPC4 ANAPC5 ANKLE2 ANKRD49 ANLN AP2M1 AP2S1 AQP7 AQR ARCN1 ARF1 ARF4 ARFRP1 ARGFX ARGLU1 ARHGAP1 ARHGAP27 ARHGEF7 ARID2 ARIH1 ARL2 ARL8B ARMC7 ARMH3 ARPC2 ARPC3 ARPC4 ASNS ATF4 ATL2 ATP1A1 ATP2A2 ATP2B1 ATP5F1A ATP5F1B ATP5F1C ATP5F1D ATP5F1E ATP5ME ATP5MF ATP5MG ATP5PB ATP5PD ATP5PF ATP6AP1 ATP6AP2 ATP6V0B ATP6V0C ATP6V0D1 ATP6V0E1 ATP6V1A ATP6V1B2 ATP6V1C1 ATP6V1D ATP6V1E1 ATP6V1F ATP6V1G1 ATP6V1H ATR ATRIP ATXN10 AURKA AURKB B3GALT6 B3GAT3 BACC1 BAK1 BANF1 BANP BAP1 BARD1 BAZ1B BCAR1 BCAS2 BCCIP BCL2L1 BCLAF1 BCS1L BDP1 BET1 BIRC5 BMPR1A BMS1 BNIP1 BOP1 BORA BPTF BRAF BRAP BRCA1 BRCA2 BRD4 BRD8 BRF1 BRF2 BRI3 BRIP1 BRIX1 BTF3 BTF3L4 BUB1 BUB1B BUB3 BUD13 BUD23 BUD31 BYSL C18orf21 C19orf25 C1QBP C1orf122 CA5A CAB39 CACTIN CAMLG CAP1 CAPN15 CAPZB CARM1 CARS1 CARS2 CASC3 CBLL1 CCAR1 CCDC107 CCDC137 CCDC174 CCDC47 CCDC59 CCDC86 CCDC93 CCNA2 CCNB1 CCNC CCND1 CCNF CCNH CCNK CCT2 CCT3 CCT4 CCT5 CCT6A CCT7 CCT8 CDAN1 CDC123 CDC16 CDC20 CDC23 CDC26 CDC27 CDC37 CDC40 CDC42 CDC45 CDC5L CDC6 CDC7 CDC73 CDCA3 CDCA5 CDCA8 CDIPT CDK1 CDK12 CDK2 CDK4 CDK5RAP3 CDK6 CDK7 CDK9 CDT1 CEBPA CEBPB CEBPZ CELSR2 CENATAC CENPA CENPC CENPE CENPH CENPI CENPK CENPL CENPM CENPN CENPT CENPW CEP131 CEP192 CEP43 CERS2 CERT1 CFAP298 CFL1 CHAF1A CHAF1B CHCHD1 CHCHD2 CHCHD4 CHD4 CHEK1 CHERP CHMP1A CHMP2A CHMP3 CHMP4B CHMP6 CHMP7 CHORDC1 CHP1 CHTF18 CIAO1 CIAO2A CIAO2B CIAO3 CIAPIN1 CINP CIT CKAP5 CKS1B CLCC1 CLDN6 CLNS1A CLP1 CLSPN CLTC CMPK1 CMTM8 CMTR1 CNIH4 CNN2 CNOT1 CNOT2 CNOT3 CNOT7 CNOT9 CNPY2 COA3 COA5 COA6 COA7 COASY COG1 COG2 COG3 COG5 COG7 COG8 COPA COPB1 COPB2 COPE COPG1 COPS2 COPS3 COPS4 COPS5 COPS6 COPS8 COPZ1 COQ2 COQ4 COX11 COX15 COX17 COX18 COX19 COX20 COX4I1 COX5A COX5B COX6A1 COX6B1 COX6C COX7B COX7C COXFA4 CPAMD8 CPAP CPOX CPSF1 CPSF2 CPSF3 CPSF4 CPSF6 CRAMP1 CRB3 CRCP CRCT1 CRIPTO CRKL CRLS1 CRNKL1 CS CSE1L CSF3 CSNK1A1 CSNK2B CSTF1 CSTF2 CSTF3 CTAGE9 CTBP1 CTBP2 CTCF CTDNEP1 CTDP1 CTNNB1 CTNNBL1 CTR9 CTU1 CTU2 CUL1 CUL3 CWC22 CWC25 CWF19L2 CXXC1 CYC1 CYCS DAD1 DAP3 DARS1 DARS2 DBF4 DBR1 DCLRE1B DCPS DCTN2 DCTN3 DCTN4 DCTN5 DCTN6 DDB1 DDN DDOST DDRGK1 DDX10 DDX11 DDX17 DDX18 DDX20 DDX21 DDX23 DDX24 DDX27 DDX28 DDX39B DDX41 DDX42 DDX46 DDX47 DDX49 DDX5 DDX51 DDX52 DDX54 DDX55 DDX56 DDX59 DDX6 DEFB115 DEFB129 DENR DERL1 DERL2 DEXI DGCR8 DHDDS DHFR DHFR2 DHPS DHRSX DHX15 DHX16 DHX30 DHX33 DHX36 DHX37 DHX38 DHX8 DHX9 DICER1 DIMT1 DIS3 DKC1 DLD DMAP1 DNAAF10 DNAAF5 DNAJA1 DNAJA3 DNAJB11 DNAJC11 DNAJC13 DNAJC17 DNAJC19 DNAJC8 DNAJC9 DNLZ DNM1L DNM2 DNMT1 DNTTIP2 DOHH DOLK DONSON DPAGT1 DPH2 DPH3 DPH6 DPM1 DPPA3 DPY30 DR1 DRG1 DROSHA DSN1 DTL DTYMK DUSP22 DUT DUXA DYNC1H1 DYNC1I2 DYNLRB1 DYNLT4 E2F6 E4F1 EAPP EARS2 EBNA1BP2 ECD ECT2 EEF1A1 EEF1B2 EEF1G EEF2 EEF2KMT EEFSEC EFL1 EFTUD2 EHMT2 EIF1 EIF1AD EIF1AX EIF2AK4 EIF2B1 EIF2B2 EIF2B3 EIF2B4 EIF2B5 EIF2S1 EIF2S2 EIF2S3 EIF3A EIF3B EIF3D EIF3E EIF3F EIF3G EIF3H EIF3I EIF3J EIF3M EIF4A1 EIF4A3 EIF4B EIF4E EIF4G1 EIF4G2 EIF5 EIF5A EIF5AL1 EIF5B EIF6 ELAC2 ELAVL1 ELL ELMO2 ELOB ELOC ELOF1 ELOVL1 ELP1 ELP2 ELP3 ELP4 ELP5 ELP6 EMC1 EMC3 EMC4 EMC7 ENY2 EP300 EP400 EPOP EPRS1 ERCC2 ERCC3 ERH ERVW-1 ESF1 ESPL1 ESRRA ESS2 ETF1 EWSR1 EXOC1 EXOC3 EXOC5 EXOC8 EXOSC1 EXOSC10 EXOSC2 EXOSC3 EXOSC4 EXOSC5 EXOSC6 EXOSC7 EXOSC8 EXOSC9 EXT1 EXT2 EXTL3 F11R FAAP20 FABP5 FAF2 FAM133B FAM168A FAM32A FAM50A FARS2 FARSA FARSB FAU FBL FBLIM1 FBXO11 FBXO28 FBXO5 FCF1 FCGR1A FDFT1 FDPS FDX2 FDXR FECH FEN1 FERMT2 FIP1L1 FNBP4 FNTA FNTB FOXA2 FOXD4 FOXRED1 FSAF1 FTH1 FTSJ3 FXN GABPA GABPB1 GADD45GIP1 GAK GAPDH GAR1 GARS1 GATAD2A GATB GBF1 GCN1 GCSH GEMIN2 GEMIN4 GEMIN5 GEMIN6 GEMIN7 GEMIN8 GET1 GET3 GET4 GFER GFM1 GFM2 GFPT1 GGPS1 GGT1 GGTLC2 GINS1 GINS2 GINS3 GINS4 GJA3 GLE1 GLRX5 GMNN GMPPB GMPS GNB1L GNL2 GNL3 GNL3L GOLGA7 GOLGA8R GON4L GOSR2 GOT2 GPAA1 GPKOW GPN1 GPN2 GPN3 GPR61 GPS1 GPX4 GRB2 GRPEL1 GRWD1 GSPT1 GTF2A1 GTF2A2 GTF2B GTF2E1 GTF2E2 GTF2F1 GTF2F2 GTF2H1 GTF2H3 GTF2H4 GTF3A GTF3C1 GTF3C2 GTF3C3 GTF3C4 GTF3C5 GTF3C6 GTPBP10 GTPBP4 GUK1 H2AC11 H2AC12 H2AC15 H2AC16 H2AC17 H2AC20 H2AC25 H2AC4 H2AC6 H2AJ H2AX H2AZ1 H2BC11 H2BC13 H2BC14 H2BC15 H2BC21 H2BC4 H2BC5 H2BC6 H2BC8 H2BC9 H3-3A H3-3B H3C13 H3C8 HAMP HAPLN2 HAPSTR1 HARS1 HARS2 HAUS1 HAUS2 HAUS3 HAUS4 HAUS5 HAUS6 HAUS7 HAUS8 HCFC1 HDAC3 HEATR1 HECTD1 HGS HINFP HIRA HJURP HM13 HMGA1 HMGB1 HMGB3 HMGCR HMGCS1 HMGN2 HNF1A HNF4A HNRNPA1L2 HNRNPC HNRNPH1 HNRNPK HNRNPL HNRNPM HNRNPR HNRNPU HS2ST1 HS6ST1 HSCB HSD17B10 HSD17B12 HSF1 HSP90AB1 HSP90B1 HSPA5 HSPA8 HSPA9 HSPD1 HSPE1 HTATSF1 HUS1 HUWE1 HYOU1 HYPK IARS1 IARS2 IBA57 ICE1 ICMT IFITM3 IGBP1 IGF1R IGF2BP1 IGSF3 IK ILF2 ILF3 ILK IMMT IMP3 IMP4 IMPDH2 INCENP INO80 INPP5K INSIG2 INTS1 INTS10 INTS11 INTS12 INTS14 INTS15 INTS2 INTS3 INTS4 INTS5 INTS6 INTS7 INTS8 INTS9 IPO11 IPO13 IPO7 IPO9 IRS1 IRS2 ISCA2 ISCU ISG20L2 ISY1 ITGAV ITGB5 JAZF1 KANSL1 KANSL2 KANSL3 KARS1 KAT2A KAT5 KAT8 KBTBD2 KCMF1 KCTD10 KDM2A KDSR KIAA1143 KIAA2013 KIF11 KIF14 KIF18A KIF20A KIF23 KIF4A KIFBP KIN KLC2 KLF16 KMT2D KMT5A KNL1 KPNB1 KRABD5 KRI1 KRR1 KRT18 KRT8 KRTAP21-1 KRTAP4-11 KRTAP4-2 KRTAP5-11 KRTAP5-7 KRTCAP2 KTI12 LAGE3 LAMTOR2 LARS1 LARS2 LAS1L LCE1F LCE2A LCE5A LENG8 LETM1 LIAS LIMS1 LIN52 LIN9 LLPH LONP1 LRPPRC LRR1 LRRC37A3 LRRC37B LSG1 LSM10 LSM11 LSM12 LSM2 LSM3 LSM4 LSM5 LSM6 LSM7 LSM8 LST1 LTO1 LTV1 LUC7L3 LYRM4 MAD2L1 MAD2L1BP MAD2L2 MAGOH MAK16 MANF MAP2K2 MAPK1 MARS1 MARS2 MASTL MAT2A MATR3 MAU2 MAX MBD3 MBTD1 MCL1 MCM10 MCM2 MCM3 MCM3AP MCM4 MCM5 MCM6 MCM7 MCMBP MCRS1 MCTS1 MDM2 MDN1 MED1 MED10 MED11 MED12 MED14 MED17 MED18 MED19 MED20 MED21 MED22 MED24 MED26 MED27 MED28 MED29 MED30 MED31 MED4 MED6 MED7 MED8 MED9 MEPCE METAP1 METAP2 METTL14 METTL15 METTL16 METTL17 METTL3 METTL5 MFAP1 MFN2 MGAT1 MICOS10 MICOS13 MIPEP MIS12 MIS18A MIS18BP1 MKRN1 MLST8 MMGT1 MMS19 MMS22L MNAT1 MOB4 MOCS3 MON2 MPHOSPH10 MRGBP MRM2 MRPL10 MRPL11 MRPL12 MRPL14 MRPL15 MRPL16 MRPL17 MRPL18 MRPL19 MRPL2 MRPL20 MRPL21 MRPL23 MRPL24 MRPL27 MRPL28 MRPL3 MRPL32 MRPL33 MRPL34 MRPL35 MRPL36 MRPL37 MRPL38 MRPL39 MRPL4 MRPL40 MRPL41 MRPL43 MRPL44 MRPL45 MRPL46 MRPL47 MRPL49 MRPL50 MRPL53 MRPL54 MRPL55 MRPL57 MRPL58 MRPL9 MRPS10 MRPS11 MRPS12 MRPS14 MRPS16 MRPS17 MRPS18A MRPS18B MRPS18C MRPS21 MRPS22 MRPS23 MRPS24 MRPS25 MRPS26 MRPS27 MRPS28 MRPS30 MRPS31 MRPS35 MRPS5 MRPS6 MRPS7 MRPS9 MRTO4 MSI2 MST1 MSTO1 MSX2 MT1B MTBP MTERF3 MTG1 MTG2 MTOR MTPAP MTREX MTRF1L MVD MVK MXRA7 MYBBP1A MYC MYSM1 MZT1 NAA10 NAA15 NAA20 NAA25 NAA50 NACA NAPA NAPG NARS1 NARS2 NASP NAT10 NBAS NBPF3 NCAPD2 NCAPD3 NCAPG NCAPG2 NCAPH NCAPH2 NCBP1 NCBP2 NCOA4 NDC1 NDC80 NDE1 NDOR1 NDST1 NDUFA1 NDUFA11 NDUFA13 NDUFA2 NDUFA5 NDUFA6 NDUFA8 NDUFAB1 NDUFAF1 NDUFAF3 NDUFAF4 NDUFAF7 NDUFAF8 NDUFB1 NDUFB10 NDUFB11 NDUFB2 NDUFB3 NDUFB4 NDUFB5 NDUFB6 NDUFB7 NDUFB8 NDUFB9 NDUFC1 NDUFC2 NDUFS2 NDUFS3 NDUFS5 NDUFS7 NDUFS8 NDUFV1 NDUFV2 NEDD1 NEDD8 NELFA NELFB NELFCD NELFE NEO1 NFATC2IP NFE2L2 NFRKB NFS1 NFU1 NFYB NFYC NGDN NHLRC2 NHP2 NIFK NIP7 NIPBL NKAP NLE1 NMD3 NME2 NME6 NMT1 NOA1 NOB1 NOC2L NOC3L NOC4L NOL10 NOL11 NOL12 NOL6 NOL7 NOL8 NOL9 NOLC1 NOM1 NOP10 NOP14 NOP16 NOP2 NOP53 NOP56 NOP58 NOP9 NOPCHAP1 NPAT NPEPPS NPLOC4 NPM1 NR2C2AP NR5A1 NRAS NRBP1 NRDE2 NRF1 NSA2 NSF NSL1 NSMCE1 NSMCE3 NSRP1 NSUN4 NUBP1 NUBP2 NUCLEOLIN NUDC NUDCD3 NUDT21 NUF2 NUFIP1 NUMA1 NUP107 NUP133 NUP153 NUP155 NUP160 NUP205 NUP214 NUP43 NUP50 NUP54 NUP58 NUP62 NUP85 NUP88 NUP93 NUP98 NUS1 NUTF2 NVL NXF1 NXT1 ODR4 OGDH OGT OIP5 OLFML3 OR4A47 OR4C46 OR7A10 OR7A17 ORC1 ORC4 ORC5 ORC6 OSBP OSGEP OSTC OTOP1 OXA1L OXSM OXSR1 PA2G4 PABPC1 PABPN1 PAF1 PAFAH1B1 PAGR1 PAK1IP1 PAM16 PARD3 PARD6B PARS2 PAXBP1 PAXIP1 PBRM1 PC PCBP1 PCBP2 PCF11 PCID2 PCNA PCYT1A PDAP1 PDCD11 PDCD2 PDCD2L PDCD5 PDCD6IP PDCD7 PDCL PDCL3 PDE12 PDPK1 PDRG1 PEG10 PELO PELP1 PES1 PET117 PFDN1 PFDN2 PFDN5 PFDN6 PFN1 PGAM1 PGD PGGT1B PGK1 PGS1 PHAX PHB1 PHB2 PHF5A PI4KA PI4KB PIGC PIGH PIGM PIGO PIGP PIGS PIGV PIGW PIGY PIK3C3 PIK3CA PIK3R4 PIN4 PIP5K1A PISD PKD1 PKM PKMYT1 PLCG1 PLK1 PLK4 PLRG1 PMF1 PMPCA PMPCB PMS2 PMVK PNISR PNKP PNN PNO1 PNPT1 POLA1 POLA2 POLD1 POLD2 POLD3 POLE POLE2 POLG POLG2 POLR1A POLR1B POLR1C POLR1D POLR1E POLR1F POLR1H POLR2B POLR2C POLR2D POLR2E POLR2F POLR2G POLR2H POLR2I POLR2K POLR2L POLR3A POLR3B POLR3C POLR3D POLR3E POLR3F POLR3H POLR3K POLRMT POMP POP1 POP4 POP5 POP7 POT1 POTEG PPA1 PPA2 PPAN PPARGC1B PPAT PPCS PPIA PPIE PPIL1 PPIL2 PPIL4 PPL PPM1D PPP1CA PPP1CB PPP1R10 PPP1R11 PPP1R12A PPP1R14B PPP1R15B PPP1R2 PPP1R7 PPP1R8 PPP2CA PPP2R1A PPP2R3C PPP4C PPP4R2 PPP6C PPRC1 PPWD1 PPY PRAC1 PRAMEF18 PRC1 PRDM10 PREB PRELID1 PRELID3B PRIM1 PRKCI PRKRA PRKRIP1 PRMT1 PRMT5 PRORP PRP4K PRPF18 PRPF19 PRPF3 PRPF31 PRPF38A PRPF38B PRPF4 PRPF40A PRPF6 PRPF8 PRR13 PRRC2A PSMA1 PSMA2 PSMA3 PSMA4 PSMA5 PSMA6 PSMA7 PSMB1 PSMB2 PSMB3 PSMB4 PSMB5 PSMB6 PSMB7 PSMC1 PSMC2 PSMC3 PSMC4 PSMC5 PSMC6 PSMD1 PSMD11 PSMD12 PSMD13 PSMD14 PSMD2 PSMD3 PSMD4 PSMD6 PSMD7 PSMD8 PSME1 PSMG2 PSMG3 PSMG4 PSTK PTAR1 PTCD1 PTCD3 PTK2 PTMA PTMS PTP4A1 PTPA PTPMT1 PTPN11 PTPN23 PTTG1 PUF60 PWP1 PWP2 PYM1 PYROXD1 PYURF QARS1 QRSL1 RAB10 RAB11A RAB6A RAB7A RABGGTA RABGGTB RABIF RAC1 RACGAP1 RACK1 RAD1 RAD17 RAD21 RAD51 RAD51C RAD51D RAD9A RAE1 RAF1 RAMAC RAN RANBP2 RANBP3 RANGAP1 RAP1B RARS1 RARS2 RBBP4 RBBP5 RBBP6 RBBP8 RBIS RBM14 RBM15 RBM17 RBM19 RBM22 RBM25 RBM28 RBM39 RBM42 RBM48 RBM5 RBM8A RBMX RBMX2 RBMXL1 RBSN RBX1 RCC1 RCC1L RCE1 RCL1 RCOR1 REM1 RER1 REV3L REXO2 RFC1 RFC2 RFC3 RFC4 RFC5 RFT1 RGMB RHEB RHOQ RIC1 RICTOR RINT1 RIOK1 RIOK2 RMI1 RMP64 RNF113A RNF20 RNF25 RNF4 RNF40 RNF8 RNGTT RNMT RNPC3 RNPS1 ROMO1 RPA1 RPA2 RPA3 RPAIN RPAP1 RPAP2 RPAP3 RPE RPF1 RPF2 RPL10 RPL10A RPL11 RPL12 RPL13 RPL13A RPL14 RPL15 RPL17 RPL18 RPL18A RPL19 RPL21 RPL22 RPL23 RPL23A RPL24 RPL26 RPL26L1 RPL27 RPL27A RPL28 RPL3 RPL30 RPL31 RPL32 RPL35 RPL35A RPL36 RPL36A RPL36AL RPL37 RPL37A RPL38 RPL39 RPL4 RPL5 RPL6 RPL7 RPL7A RPL7L1 RPL8 RPL9 RPLP0 RPLP1 RPLP2 RPN1 RPN2 RPP14 RPP21 RPP25L RPP30 RPP38 RPP40 RPS10 RPS11 RPS12 RPS13 RPS14 RPS15 RPS15A RPS16 RPS17 RPS18 RPS19 RPS19BP1 RPS2 RPS20 RPS21 RPS23 RPS24 RPS25 RPS27A RPS28 RPS29 RPS3 RPS3A RPS4X RPS5 RPS6 RPS7 RPS8 RPS9 RPSA RPTOR RPUSD4 RRAD RRM1 RRM2 RRN3 RRP1 RRP12 RRP15 RRP36 RRP7A RRP9 RRS1 RSL1D1 RSL24D1 RSPH9 RSRC2 RTCB RTEL1 RTF1 RTF2 RTRAF RTTN RUVBL1 RUVBL2 SACM1L SAE1 SALL4 SAMD4B SAMM50 SAP130 SAP18 SAP30BP SARNP SARS1 SARS2 SART1 SART3 SASS6 SBDS SBNO1 SCD SCFD1 SCG5 SCYL1 SDAD1 SDE2 SDHAF2 SDHC SDHD SEC13 SEC16A SEC61A1 SEC61B SEC61G SEC62 SEC63 SEH1L SEM1 SENP6 SEPHS2 SEPSECS SERBP1 SERP1 SETD1A SETD1B SETDB1 SF1 SF3A1 SF3A2 SF3A3 SF3B1 SF3B2 SF3B3 SF3B4 SF3B5 SF3B6 SFPQ SFSWAP SGF29 SGO1 SHOC2 SHQ1 SIGLEC11 SIN3A SINHCAF SKA1 SKA2 SKA3 SKI SKIC8 SKP1 SKP2 SLBP SLC10A7 SLC25A26 SLC25A28 SLC25A3 SLC25A38 SLC25A5 SLC2A1 SLC33A1 SLC35B1 SLC35B2 SLC38A2 SLC39A7 SLC39A9 SLC7A5 SLC7A6OS SLC9B1 SLU7 SLX4 SLX9 SMARCA4 SMARCA5 SMARCB1 SMARCD1 SMARCE1 SMC1A SMC2 SMC3 SMC4 SMC5 SMC6 SMG1 SMG5 SMG6 SMG7 SMNDC1 SMR3B SMS SMU1 SNAP23 SNAPC1 SNAPC2 SNAPC3 SNAPC4 SNAPC5 SNAPIN SNF8 SNIP1 SNRNP200 SNRNP25 SNRNP27 SNRNP35 SNRNP40 SNRNP48 SNRNP70 SNRPA1 SNRPB SNRPC SNRPD1 SNRPD2 SNRPD3 SNRPE SNRPF SNRPG SNU13 SNUPN SNW1 SNX27 SOD1 SOD2 SON SOS1 SOWAHC SP2 SPAG5 SPATA31A6 SPC24 SPC25 SPCS2 SPCS3 SPDL1 SPDYE1 SPINT1 SPNS1 SPOUT1 SPRR2G SPRTN SPRYD4 SPTLC1 SPTSSA SRBD1 SRCAP SRD5A3 SRFBP1 SRP14 SRP19 SRP54 SRP68 SRP72 SRP9 SRPRA SRPRB SRRM1 SRRM2 SRRT SRSF1 SRSF10 SRSF11 SRSF2 SRSF3 SRSF6 SRSF7 SS18L2 SSB SSBP1 SSBP3 SSRP1 SSU72 ST13 STAG2 STAMBP STARD7 STIL STN1 STRAP STRIP1 STT3A STX18 STX4 STX5 STXBP3 SUDS3 SUGP1 SUGT1 SUMO1 SUMO2 SUPT16H SUPT4H1 SUPT5H SUPT6H SUPV3L1 SURF4 SURF6 SUZ12 SVBP SYF2 SYMPK SYNCRIP SYS1 SYVN1 TADA2A TAF1 TAF10 TAF12 TAF13 TAF1A TAF1B TAF1C TAF1D TAF2 TAF5 TAF5L TAF6 TAF7 TAF8 TAMM41 TANGO6 TARDBP TARS1 TARS2 TBCA TBCB TBCC TBCD TBCE TBL3 TBP TCERG1 TCF7L2 TCOF1 TCP1 TECR TEDC1 TEDC2 TEFM TELO2 TEN1 TERF1 TERF2 TEX10 TFAM TFB1M TFB2M TFIP11 TFRC TGIF1 TGS1 THAP1 THAP11 THAP3 THAP5 THG1L THOC1 THOC2 THOC3 THOC5 THOC6 THOC7 TICRR TIGD1 TIMCC TIMELESS TIMM10 TIMM13 TIMM22 TIMM23 TIMM29 TIMM44 TIMM8A TIMM9 TIMMDC1 TINF2 TIPIN TIPRL TJP1 TLK2 TLN1 TMA16 TMED10 TMED2 TMEM165 TMEM183A TMEM230 TMEM258 TMEM41B TMX2 TNNT2 TNPO1 TNPO3 TOMM20 TOMM22 TOMM40 TOMM70 TONSL TOP1 TOP2A TOP3A TOPBP1 TP53RK TPI1 TPR TPRKB TPT1 TPX2 TRA2B TRAIP TRAPPC1 TRAPPC11 TRAPPC3 TRAPPC4 TRAPPC5 TRAPPC8 TRIAP1 TRIM37 TRIM71 TRMT10C TRMT112 TRMT5 TRMT61A TRNT1 TRPM7 TRRAP TSC22D2 TSEN2 TSEN54 TSFM TSG101 TSLIG1 TSLIG3B TSPYL5 TSR1 TSR2 TTC1 TTC27 TTC4 TTC5 TTF1 TTF2 TTI1 TTI2 TTK TUBA1B TUBA1C TUBA3D TUBB TUBE1 TUBG1 TUBGCP2 TUBGCP3 TUBGCP4 TUBGCP5 TUBGCP6 TUT1 TWNK TXN TXNL4A TXNL4B TYMS TYRO3 U2AF1 U2AF2 U2SURP UBA1 UBA2 UBA3 UBA5 UBA52 UBA6 UBAP1 UBE2C UBE2G2 UBE2I UBE2J2 UBE2K UBE2L3 UBE2M UBE2N UBE2O UBE2Q1 UBE2S UBE2V1 UBE2Z UBFD1 UBL5 UBQLN4 UBR4 UBR5 UBTF UCHL5 UFC1 UFD1 UFL1 UFM1 UNC50 UPF1 UPF2 UQCRB UQCRC1 UQCRC2 UQCRFS1 URB1 URB2 URI1 URM1 USE1 USP10 USP32 USP36 USP37 USP39 USP5 USP7 USP8 USP9X USPL1 UTP11 UTP14A UTP15 UTP18 UTP20 UTP23 UTP25 UTP3 UTP4 UTP6 UXS1 UXT VARS1 VARS2 VBP1 VCF2 VCP VDAC1 VEZF1 VHL VIRMA VMA12 VMA22 VMP1 VPS13D VPS16 VPS18 VPS25 VPS26A VPS28 VPS33A VPS35 VPS37A VPS39 VPS41 VPS51 VPS52 VPS72 WAC WAPL WARS1 WARS2 WBP1 WBP11 WDHD1 WDR1 WDR12 WDR18 WDR25 WDR26 WDR3 WDR33 WDR36 WDR43 WDR46 WDR48 WDR5 WDR55 WDR7 WDR70 WDR74 WDR75 WDR77 WDR82 WDR83 WEE1 WNK1 WTAP XAB2 XPO1 XPO5 XPOT XRCC3 XRCC5 XRCC6 XRN1 XRN2 YAE1 YAP1 YARS1 YARS2 YBX1 YEATS2 YEATS4 YJU2 YJU2B YKT6 YPEL5 YRDC YTHDC1 YTHDF2 YWHAE YWHAZ YY1 ZBTB11 ZBTB17 ZBTB35 ZC3H13 ZC3H18 ZC3H8 ZCCHC9 ZCRB1 ZEB1 ZFC3H1 ZFPM1 ZMAT2 ZMAT5 ZNF143 ZNF207 ZNF273 ZNF317 ZNF335 ZNF407 ZNF492 ZNF574 ZNF658 ZNF830 ZNG1B ZNHIT2 ZNHIT3 ZNHIT6 ZPR1 ZRANB2 ZRSR2 ZWINT

Column: 12943_2025_2405_MOESM1_ESM.xlsx-Annotation_of_210_HB_dependency-Gene_Symbol
Genes (207): ABHD17A ACLY ACTR8 AFG2A AFG2B AGPAT1 AIRIM AQP7 ARHGAP27 ARHGEF7 ATF4 ATP2B1 ATP5F1C ATP5ME ATP5MG ATP5PF BMPR1A BTF3L4 C1orf122 CA5A CAP1 CCDC107 CCND1 CEBPA CEP131 CNIH4 CNN2 CNOT9 COQ4 COX5B COX6C COX7C CRIPTO CTNNB1 CTU1 CYC1 DERL2 DHRSX DICER1 DNAJC13 DPH6 EIF5AL1 ELMO2 ELOF1 EMC7 EP300 EXOC8 FAAP20 FABP5 FAM50A FOXA2 FXN GATAD2A GCN1 GFM1 GGT1 GJA3 H2AJ H2AX H2BC14 H3C13 HAMP HARS2 HMGB3 HNF1A HNF4A HNRNPA1L2 IGF1R INTS6 ITGAV ITGB5 JAZF1 KAT2A KIAA1143 KRABD5 KRTAP5-11 KTI12 LIMS1 LLPH LRPPRC LRRC37A3 LST1 MAPK1 MAU2 MED10 MED19 MICOS10 MRPL12 MRPL14 MRPL16 MRPL21 MRPL23 MRPL33 MRPL37 MRPL4 MRPL43 MRPL54 MRPL55 MRPL57 MRPL9 MRPS11 MRPS12 MRPS14 MRPS16 MRPS17 MRPS23 MRPS24 MST1 MTPAP MVD NBAS NBPF3 NCAPH2 NCOA4 NDUFA11 NDUFA2 NDUFA6 NDUFA8 NDUFAF3 NDUFB4 NDUFB6 NDUFB7 NDUFC2 NDUFS3 NDUFS8 NDUFV1 NDUFV2 NELFE NFE2L2 NR2C2AP NR5A1 OSBP OSTC OTOP1 PARS2 PC PHB1 PI4KB PIGH PIK3C3 POLRMT PPA2 PPARGC1B PPP1R2 PPP2R1A PPP6C PPRC1 PRDM10 PRORP PTK2 PTMS PTPA QRSL1 RAB10 RABIF RAD9A RAMAC RARS2 RPL15 RPP25L RPSA SAP130 SARNP SDHD SEC62 SGF29 SINHCAF SKIC8 SLC25A28 SLC7A5 SLC9B1 SMG7 SMR3B SNAP23 SNAPIN SOD2 ST13 STX4 STXBP3 TARS2 TCF7L2 TELO2 THOC6 TIGD1 TIMM8A TRA2B TRMT10C TSC22D2 TSPYL5 UBE2Z UFL1 UFM1 UQCRB UQCRC1 UQCRC2 UQCRFS1 USP9X VMA12 VMA22 VPS16 VPS33A VPS39 VPS41 YPEL5 ZNF273 ZNF658 ZWINT
